Paper: PMC12158884 (part 1 of 3)
Gene lists read by software from the paper's tables and supplementary files (Rummagene). Names were converted to human gene symbols, whatever the organism studied; row order is not kept.

Column: 12672_2025_2905_MOESM7_ESM.xlsx-Pri_Brain_DEG-SYMBOL; 12672_2025_2905_MOESM8_ESM.xlsx-DEG_and_WGCNA-DEG_between_primary_and_brain_metastasis
Genes (340): AADAC AAMDC ACE2 ACTN1 ADGRE1 ADGRG1 AICDA AKAP10 ALG8 ANKEF1 ANTKMT AP5M1 ARF6 ARHGEF18 ARHGEF38 ARMCX1 ASIP ATF7 ATP13A2 ATP6V0B ATP6V0C ATP8A1 ATXN3L AURKC B4GALT4 BACE2 BCL2L13 BCL2L14 BGN BLM BMP15 BMX BPIFA1 BTG4 BTNL8 C4BPA C4BPB CA14 CABP5 CARS2 CATSPERZ CBR1 CBX8 CCDC7 CCL11 CCL25 CCN2 CD14 CD1B CD80 CD81 CDC6 CDV3 CDX1 CEACAM7 CEBPB CERS6 CHIC2 CHKA CHML CHPT1 CHRNA5 CLDND1 CLEC1A COL16A1 COL6A2 CPOX CPQ CRISP2 CSNK2A2 CSRNP3 CSRP1 CSTB CTBP1 CTNNB1 CTSD CUZD1 CYB5R3 CYBA CYP2A6 CYP2A7 CYP2J2 DAZL DCK DDAH2 DENND1C DENND2B DNAJC13 DNMT3B DRAP1 DSN1 E4F1 ECH1 EGLN1 ELL2 ELL3 ENTPD7 EPB41L1 ERAL1 ERBB4 ERO1B ETFB EVA1B EXPH5 FADS3 FAM114A2 FBXL15 FLNA FSCN1 GABRA4 GALNT14 GATAD2A GDF9 GEMIN8 GML GNA11 GOLGA6A GPS2 GSTA4 GUSB H4C4 HAVCR1 HDGFL3 HGD HILPDA HK1 HOXB9 HOXD10 HPCAL1 HRAS HSD17B2 HSPA2 HTR1D HTR5A IFNB1 IFT22 IKZF3 IL10RB IMPA2 ITGA6 ITGB1BP2 ITGB2 ITM2B ITPKB JUNB KCNA2 KIF2A KIF5B KLK12 KRT20 LAMB3 LCT LGALS14 LGALS3BP LOXL1 LRPAP1 LY9 MACO1 MAGT1 MAK16 MAN2B2 MAP1LC3B MAP1S MAP2K6 MAS1 MC2R MCOLN1 MCOLN3 MCTS1 MGMT MINPP1 MIPEP MNS1 MRPL23 MSN MVP MYL9 NARS2 NAT2 NCALD NCOA3 NEK7 NEUROD4 NFKBIA NFU1 NINJ1 NIT2 NME8 NNT NOP16 NQO1 NSA2 NSG2 NUCKS1 NUDT13 NUDT7 OAZ1 OR12D2 OR1A1 OR1D5 OSBPL8 P2RX2 PAK1 PARK7 PCCA PCOLCE PDYN PDZRN3 PECR PENK PERP PEX11A PEX5L PFN1 PGLS PI15 PKN1 PLA2G3 PLD3 PLK2 PLOD3 PLPPR1 PLTP PNKP PNMA1 PNMT PNRC1 POLR1C PPM1D PRL PRND PSG1 PSG7 PSMD12 PTCD2 PTGES3 PXMP4 QDPR RAB3GAP1 RAD23A RAD51 RAPGEF6 RASIP1 RBM3 RCN3 RHOH RIOX1 RNASET2 RNF187 RNF19A RNH1 RPL10L RPL3L RPP40 RPS6KA6 RRAS RSF1 S100G SCCPDH SCN10A SDC2 SEPTIN10 SERPINB2 SERPINI2 SFXN3 SH2D4A SH3BGRL3 SH3GL2 SIL1 SLBP SLC10A3 SLC12A5 SLC12A6 SLC25A14 SLCO5A1 SMAD7 SMARCD3 SMARCE1 SMR3B SPINK4 STAB2 STATH STX17 TAPBPL TAX1BP1 TBR1 TCHH TCL1A TDRD1 TECR TEX15 TFB1M TGFB1I1 TLR6 TLX3 TMC5 TMEM184B TMEM87A TMPRSS4 TMX1 TNFRSF1A TNFSF18 TNN TPM2 TPM4 TRAF6 TRIOBP TSBP1 TSPAN4 TSPO TSPYL1 TSR3 TTLL7 TUBB3 TUBB6 UFM1 UGT2B15 UGT2B17 UPK1A USP36 USP46 VIM VPS4A WIPI1 XCL1 XDH YWHAH ZBTB44 ZC3H4 ZIC3 ZNF235 ZNF236 ZNF257 ZNF391 ZNF442 ZNF507 ZNHIT3 ZSCAN16 ZSCAN18 ZSCAN31

Column: 12672_2025_2905_MOESM7_ESM.xlsx-Pri_Bone_DEG-SYMBOL; 12672_2025_2905_MOESM8_ESM.xlsx-DEG_and_WGCNA-DEG_between_primary_and_bone_metastasis
Genes (282): ABCA12 ABCC5 ACADSB ACAP1 ACKR3 ACOX2 ADGRF1 AGR2 AKIRIN1 ALCAM AMIGO2 APBA1 APC2 APOBEC3F ARHGAP4 ARRB2 ASPN ASTN1 BCL11A BEX1 BIK BIRC3 BTN3A2 C1QA C1QTNF3 CA12 CACNA1H CAPN6 CCDC88C CCL2 CCL23 CCN6 CCR6 CD27 CD37 CD38 CD3G CD44 CD7 CD79A CD8A CDH13 CDX4 CEACAM6 CHI3L1 CHI3L2 CLDN1 CLEC10A CLGN CLU COL10A1 COL11A1 COL5A1 CORIN CPB1 CR2 CRIP1 CRYGA CTSW CWF19L1 CXCL1 CXCL13 CXCL3 CXCR2 CYP24A1 CYP26B1 CYP2B6 CYP39A1 DACH1 DCAKD DDA1 DDX31 DEF6 DNAJC12 DNALI1 EBI3 EDN1 EEF1A2 EHF EIF2S3 EPHX3 EPN3 ESR1 EXOC5 F3 FA2H FAR2 FGF9 FGFBP1 FJX1 FLRT3 FOLR1 FOXA1 FRMPD4 FSCN2 GALNT7 GATA3 GBP1 GCG GFRA1 GINS1 GNLY GPRC5A GRP GSTP1 GSTT2 GTF3C5 GZMB GZMK H3C2 HLA-DOB HLA-DQA1 HLA-DRA HLA-G HSPB1 HTR2B IFT56 IGK IGLL5 IL1R2 IL21R IL24 IL27RA IPCEF1 IRAG2 ITGA6 JCHAIN KCNA2 KCNK15 KCNK5 KCTD3 KIF5C KLF13 KLK6 KLK7 KLK8 KLRB1 KRI1 KRT14 KRT15 KRT16 KRT18 KRT23 KRT5 KRT6B LAMP3 LCK LCP1 LDLRAD4 LENEP LGALS2 LILRB1 LMTK2 LTF M6PR MALL MAPKBP1 MATN3 MIA MICAL3 MLPH MMP11 MPDU1 MPHOSPH9 MRPL4 MSMB MTERF1 MUC1 MYBPC1 MYC MZB1 NAT1 NEK2 NFIX NKG7 NOS3 NOX4 NPPC NR0B1 NUAK1 NVL ODAM OSGEPL1 OSR2 P2RX3 P2RX5 P3H4 PADI2 PDE4B PDE9A PERP PFKFB3 PHACTR1 PHLDA2 PLAT POF1B PPP1R16B PRF1 PRRG4 PRSS50 PSAT1 PSCA PSD3 PTGDS PTK6 RAB40AL RACGAP1 RARRES1 RASA2 RBP1 RECQL4 REPS2 RETREG1 RND1 RNF19A ROPN1B RPE65 RTP4 RUNX3 RYR1 S100P SCUBE2 SELE SERPINA1 SERPINB5 SERPIND1 SFRP1 SH2D1A SIX3 SLC19A2 SLC1A1 SLC25A28 SLC2A8 SLC30A10 SLC34A2 SLC35E3 SLC4A8 SLC5A7 SLC6A14 SLC6A9 SLPI SMR3B SNAI1 SOAT2 SOX10 SPAG16 SRY ST8SIA1 STEAP1B SUCO SURF2 SYNDIG1 SYNGR3 SYNM TBC1D19 TCL1B TEDC2 TFF1 TFF3 THBS2 TNFRSF11B TNFRSF17 TNNT1 TOM1L1 TOMM22 TOP6BL TOX3 TREM2 TSPAN13 TTYH1 TUBB2B TYRP1 UGT2B4 VNN2 VSTM4 VTCN1 WFDC1 XAF1 ZBP1 ZDHHC14 ZKSCAN7 ZNF257

Column: 12672_2025_2905_MOESM7_ESM.xlsx-Pri_Liver_DEG-SYMBOL; 12672_2025_2905_MOESM8_ESM.xlsx-DEG_and_WGCNA-DEG_between_primary_and_liver_metastasis
Genes (328): AADAC ABCG5 ACKR1 ACTA2 ADAM12 ADAMTS1 ADGRL4 ADH1A ADH1C ADH6 ADIPOQ AEBP1 AFM AGXT AHSG AKR1C4 AKR1D1 ALAS2 ALB ALDH8A1 ANGPT2 ANGPTL3 ANXA1 ANXA10 APCS APOA1 APOA2 APOB APOC3 APOF APOH APOLD1 AQP9 ARG1 ARHGEF10 ASGR1 ASGR2 ASPN BHMT C4BPA C6 C8A C8B C8G C9 CA1 CALD1 CAV1 CAVIN1 CAVIN3 CCL2 CCN1 CCN2 CCN4 CCN5 CD5L CDA CDH11 CDH5 CFHR2 CFHR4 CFHR5 CHL1 CHN1 CILP CLIC2 CNN1 COL10A1 COL11A1 COL14A1 COL15A1 COL16A1 COL1A1 COL1A2 COL3A1 COL5A1 COL5A2 COL6A1 COL6A2 COL6A3 COL8A1 COMP COX7A1 CP CPA3 CPB2 CRP CST1 CTSK CXCL12 CXCL13 CXCL14 CXCR2 CYBRD1 CYP1A2 CYP20A1 CYP2C18 CYP2C8 CYP2C9 CYP2E1 CYP3A7-CYP3A51P CYP4F3 DCN DDC DDX43 DKK3 DOCK10 DPT DPYS DPYSL3 EGR1 EMCN EMILIN1 EMP1 ENPP2 EPB42 F2 F3 F5 F9 FABP1 FABP4 FAP FBLN1 FBLN2 FBLN5 FBN1 FCGR3B FGA FGB FGF1 FGG FGL1 FHOD3 FKBP5 FLT1 FMO1 FOS FOSB FSTL1 FTCD G6PC1 GABRP GAS1 GC GEM GIT2 GJA1 GRP GULP1 GYS2 HAO1 HBB HBD HBQ1 HEG1 HLA-DRA HLA-DRB4 HP HPD HPR HPX HRG HS3ST1 HS3ST3A1 HSD17B2 HSPG2 HTRA1 ID3 IGFBP3 IGFBP5 IGFBP7 IGK INHBA INHBE ITIH1 ITIH2 ITIH3 ITM2C JCHAIN KCTD12 KIF26B KIRREL1 KLF6 KRT14 KRT15 LAMA4 LAMB1 LAMP5 LECT2 LHFPL6 LMOD1 LOX LOXL1 LRRC15 LRRC17 LRRC32 LTF LUM MAT1A MBL2 MEOX2 MFAP2 MFAP4 MFAP5 MMP1 MMP11 MMP13 MMP19 MMP2 MRAS MTTP MXRA5 MYH11 MYL9 MYLK NBL1 NFE2 NID2 NINJ2 NMBR NPY1R NRP1 NT5E NTM NUP93 OGN OLFML2B OLFML3 ORM1 PALLD PAM PARVA PCK1 PCOLCE PDGFRA PDGFRB PDGFRL PDLIM4 PDPN PF4 PIP PLAT PLAU PLG PLIN1 PLN PMEPA1 PMP22 PON1 PON3 POSTN PPBP PRR16 PRSS23 PTPRB PTPRG RARRES1 RASGRP3 RBP4 RCN3 RDH16 RGCC RGS1 RNASE6 RNF144A ROR1 S100A8 SERPINA1 SERPINA10 SERPINC1 SERPIND1 SERPINE1 SERPINF1 SERPINH1 SFRP4 SGCD SHOX2 SLC10A1 SLC10A3 SLC15A3 SLC17A2 SLC1A3 SLC22A1 SLC2A2 SLC4A1 SMPDL3B SNAI2 SNCA SPARC SPARCL1 SPOCK1 SPP2 SRPX SRPX2 SSPN SUGCT SULF1 SULT2A1 TAGLN TCF4 TENM3 TENM4 TF THBS2 TIE1 TIMP2 TIMP3 TLR7 TM4SF4 TMEM158 TNC TPM2 TREM2 TRIM58 TRPM4 TTR TWSG1 UGT2B28 UGT2B4 UPB1 VCAN VIM VNN2 VSTM4 VWF WFDC1 WNT2

Column: 12672_2025_2905_MOESM7_ESM.xlsx-Pri_Lung_DEG-Unnamed_0
Genes (2355): A1BG A2M AAK1 AAMP AARS1 AARSD1 ABCA3 ABCB5 ABCB6 ABHD1 ABHD8 ABL2 ACAA1 ACADVL ACKR4 ACO2 ACOXL ACVR1C ADAM12 ADAM19 ADAM22 ADAM33 ADAMTS12 ADAMTS18 ADAMTS5 ADAMTS6 ADAMTS8 ADAMTSL1 ADAMTSL2 ADAMTSL3 ADAP2 ADCK5 ADCYAP1R1 ADGB ADGRB3 ADIPOQ ADORA2A ADPRS ADRA2A ADRM1 AFDN AGBL1 AGER AGO1 AGO3 AHSA1 AHSP AIFM3 AIP AK1 AK7 AK8 AKAP14 AKAP19 AKAP5 AKAP8L ALAS1 ALAS2 ALDH3B1 ALDOA ALDOC ALKBH4 ALKBH7 ALKBH8 ALOX15 ALPG ALPK2 ALPP ALX4 ALYREF AMMECR1 AMN AMPH AMY1C ANAPC11 ANG ANGEL2 ANGPTL2 ANK2 ANKDD1A ANKH ANKRD28 ANKRD33B ANKRD54 ANKRD66 ANO1 ANO5 ANTKMT ANTXR1 ANXA8 AP1S1 AP2A2 AP3D1 AP4S1 APBB1 APELA APLNR APLP2 APOH APOLD1 AQP4 AQP5 AQP7 ARAP3 ARF5 ARHGAP1 ARHGAP19 ARHGAP28 ARHGDIA ARHGEF33 ARID5B ARL10 ARL16 ARL4C ARL4D ARL5A ARL6 ARL6IP4 ARMC5 ARMC7 ARMCX5 ARMH1 ARPC2 ARPC4-TTLL3 ARPIN-AP3S2 ARRDC5 ARSK ASCC1 ASGR1 ASL ASPH ASPNAT ASTE1 ATAD3A ATF4 ATF7IP ATG10 ATG101 ATG14 ATG4B ATG9A ATOSA ATOX1 ATP13A4 ATP1A1 ATP5F1D ATP5ME ATP5MF-PTCD1 ATP5PD ATP6V0B ATP6V1E1 ATP6V1F ATP8B4 ATP9B ATXN1 ATXN7 AUP1 AURKAIP1 AVPR1A AWAT1 AXL AZIN2 B3GALT5 B3GAT3 B3GNT7 B3GNT8 B4GAT1 B9D2 BAD BAG3 BAG6 BAMBI BANP BAX BBIP1 BCAP31 BCAR1 BCAT2 BCHE BCKDK BCL11B BCL2 BCL2L11 BCL2L14 BCR BEAN1 BHLHE41 BHMT2 BICC1 BLCAP BLOC1S1 BLOC1S6 BLTP3A BLVRB BMAL2 BMP2K BMP3 BMP5 BMS1 BNC2 BOLA1 BOLA2 BOLA2B BORCS5 BORCS6 BORCS8-MEF2B BPHL BPIFA1 BPNT1 BRCA2 BRD7 BSG BTBD19 BTG2 BTLA BTN2A1 BTN3A1 BUD31 C10orf67 C10orf90 C10orf95 C11orf16 C11orf97 C12orf76 C16orf46 C17orf67 C17orf78 C19orf12 C19orf67 C1QL3 C1QTNF3 C1orf116 C1orf122 C1orf141 C1orf146 C1orf35 C1orf87 C20orf203 C20orf96 C22orf15 C2CD2 C2orf81 C3orf62 C3orf80 C4BPA C5orf22 C5orf58 C6orf118 C7 C7orf57 C8B C8orf34 C8orf44-SGK3 CA11 CA3 CA5B CABIN1 CABP5 CACNA2D2 CACNB4 CACNG6 CACUL1 CADM1 CADPS CALD1 CALHM5 CALN1 CALR CAMK4 CAPS CAPSL CASKIN2 CASQ1 CASS4 CASTOR1 CATIP CATSPER2 CATSPERD CAVIN3 CBS CBY1 CBY3 CC2D1A CC2D2B CCDC107 CCDC12 CCDC124 CCDC13 CCDC134 CCDC137 CCDC142 CCDC157 CCDC167 CCDC17 CCDC22 CCDC25 CCDC27 CCDC32 CCDC33 CCDC40 CCDC6 CCDC60 CCDC61 CCDC78 CCDC80 CCDC81 CCDC85A CCDC85B CCDC9 CCK CCL21 CCL22 CCN2 CCND2 CCNP CCR7 CCS CCSAP CCT7 CD151 CD164L2 CD1E CD200 CD226 CD28 CD2BP2 CD5 CD63 CD81 CD82 CD83 CD84 CDC34 CDC37 CDC42BPB CDC42EP1 CDC42EP5 CDC42SE2 CDH26 CDHR3 CDHR4 CDK11A CDK11B CDK2AP2 CDK5 CDKL2 CDR2L CDRT4 CDV3 CELF2 CENPB CENPP CENPS-CORT CENPT CEP131 CEP170B CEP295NL CEP63 CEP68 CEP78 CEP85L CERKL CERS5 CFAP100 CFAP107 CFAP119 CFAP126 CFAP144 CFAP157 CFAP161 CFAP210 CFAP221 CFAP276 CFAP298 CFAP299 CFAP43 CFAP45 CFAP46 CFAP47 CFAP52 CFAP53 CFAP57 CFAP58 CFAP65 CFAP73 CFAP74 CFAP77 CFAP95 CFAP96 CFAP99 CFDP1 CFTR CHAC1 CHADL CHCHD5 CHCHD6 CHD4 CHEK2 CHIA CHID1 CHMP1A CHMP2A CHMP6 CHRM2 CHRNA6 CHRNB2 CHST4 CHURC1 CHURC1-FNTB CIAO2B CIBAR2 CIDEA CIDEB CIDEC CILP CIMAP1D CIMIP1 CIMIP2B CIMIP6 CKB CLASRP CLDN14 CLDN18 CLDN5 CLEC14A CLEC2D CLEC3B CLEC4C CLIC1 CLIC3 CLIC5 CLIP3 CLMP CLNK CLPB CLPP CLPTM1 CLSTN1 CLTB CLXN CMA1 CMTM3 CMYA5 CNGA4 CNIH3 CNOT7 CNPY3 CNPY4 CNR2 CNTN1 CNTN2 CNTROB COA1 COA5 COASY COG7 COL10A1 COL11A1 COL12A1 COL14A1 COL15A1 COL17A1 COL1A1 COL1A2 COL5A2 COL6A1 COL6A3 COL6A5 COLEC10 COLEC11 COMP COMT COMTD1 COPE COPG1 COPS6 COPS8 CORIN CORO1B COX15 COX20 COX4I2 COX5B COX6A1 COX6C COX8C CPEB2 CPLANE2 CPSF4L CPXM2 CRADD CRBN CREB3 CREBL2 CREG1 CRELD1 CRISPLD2 CRKL CRLF1 CRLF3 CROCC CRTAC1 CRYBB3 CSDC2 CSNK1G1 CSRNP3 CTF1 CTLA4 CTNNAL1 CTSD CTSE CTSK CTU1 CTU2 CUEDC2 CUL7 CUX2 CX3CR1 CXCL12 CXCL13 CXCL14 CXCL6 CXCL9 CXXC1 CYB5R3 CYLD CYP11A1 CYP2E1 CYP39A1 CYRIA CYS1 CYSLTR2 DAB2 DAB2IP DACT1 DAW1 DBX2 DCAF10 DCAF16 DCAF8 DCLK1 DCP1A DCP1B DCP2 DCTN1 DCTN2 DCTN5 DCUN1D3 DCXR DDB2 DDHD2 DDI2 DDIT3 DDIT4 DDRGK1 DDT DDX23 DDX27 DDX39A DDX41 DDX54 DEDD2 DEFA1 DEFA1B DEFA3 DEFA4 DEFB132 DENND2A DENND5B DENND6A DEXI DGCR2 DGCR6L DGKI DHDDS DHFR DHRS7 DHRS7B DHX37 DHX38 DIO2 DIPK1A DIPK2B DISC1 DLEC1 DLL4 DLX4 DMAC2 DMAC2L DMBT1 DNAAF19 DNAAF3 DNAAF4 DNAAF6 DNAH10 DNAH11 DNAH12 DNAH3 DNAH9 DNAI1 DNAI2 DNAJA1 DNAJB1 DNAJB13 DNAJB2 DNAJC24 DNAL4 DNLZ DNM1 DNM1L DNPH1 DOCK10 DOHH DPH1 DPH6 DPM3 DPP7 DPP8 DPYSL3 DR1 DRAP1 DRC1 DRC10 DRC12 DRC4 DRC5 DRC7 DSE DSG3 DTD2 DTX1 DUOX1 DUSP16 DUSP22 DUSP4 DUSP5 DVL1 DYDC1 DYDC2 DYNC1I2 DYRK2 EBF1 EBF2 EBF3 ECM2 ECSIT EDA2R EDC4 EDEM1 EFCAB10 EFCC1 EFHB EGFL6 EGFL7 EGFLAM EGR1 EGR2 EGR3 EID3 EIF2S3 EIF3D EIF4E3 EIF4EBP2 EIF4EBP3 ELANE ELK3 ELK4 ELOB EMB EMC6 EMC9 EMG1 EMX2 ENC1 ENDOG ENKD1 ENKUR ENTPD1 ENTPD4 EOMES EPS8L2 EPSTI1 ERICH3 ERMAP ERMN ERN2 ERVK3-1 ERVW-1 ESAM ESS2 ETFBKMT ETV6 EVI2A EVI5L EXOC3L1 EXOSC4 EXOSC8 EZR F11 F12 F13A1 F2RL2 F2RL3 FABP6 FAM107A FAM162B FAM167B FAM168A FAM168B FAM174A FAM181A FAM187A FAM199X FAM204A FAM20B FAM50A FAM50B FAP FARSA FAT2 FBN1 FBXL15 FBXL7 FBXO32 FBXW2 FCN3 FDPS FDX2 FDXR FES FEZ1 FGF1 FGF10 FGF16 FGFR4 FGL2 FHOD1 FHOD3 FIBP FIS1 FKBP1B FKBP2 FKBP8 FKTN FLOT1 FLRT2 FLT1 FLT4 FLYWCH2 FMNL3 FMO1 FNBP1 FNDC1 FOLR1 FOLR3 FOS FOSB FOXA2 FOXF1 FOXJ1 FOXO1 FOXP3 FPR2 FPR3 FRA10AC1 FRAS1 FREM1 FRMD5 FRMD6 FRRS1L FRS3 FST FSTL1 FSTL3 FTSJ3 FUT1 FXR2 FXYD4 FXYD6-FXYD2 FYB1 GABRA2 GADD45G GADD45GIP1 GALE GALK1 GALNT11 GALNT17 GALNT18 GAN GAPT GARIN1A GAS1 GAS2L2 GAS7 GASK1B GBA1 GCAT GCN1 GCNA GCNT4 GCOM1 GEM GEN1 GFER GGACT GGT1 GGTLC1 GGTLC2 GHDC GIMAP1-GIMAP5 GIPC1 GJA5 GJB2 GKN2 GLI3 GLIPR1 GLT8D2 GNA11 GNAL GNB2 GNG2 GNPTAB GNRHR GON7 GP9 GPAM GPANK1 GPATCH11 GPATCH3 GPC5 GPD1 GPIHBP1 GPKOW GPR108 GPR137 GPR141 GPR155 GPR162 GPR18 GPR31 GPR34 GPR78 GPR82 GPRIN2 GPS1 GPS2 GPSM1 GPX4 GRAMD1B GREM1 GRIA3 GRIK1 GRIK3 GRIN3A GRIN3B GRINA GRK5 GRM2 GRN GSDMD GSK3B GSTA3 GSTP1 GTF2H4 GTF2IRD2 GTF3C5 GTPBP6 GUCD1 GUF1 GUK1 GXYLT2 GYPE H2AC19 H2AZ2 H2BC5 HAGH HAND2 HAPSTR1 HBA1 HBA2 HBB HBD HBG2 HBM HBZ HCLS1 HCRTR1 HDAC5 HDGFL1 HDGFL2 HDHD5 HELB HELLS HEMGN HEPACAM HES4 HES7 HGS HHLA2 HIC1 HIF1AN HIGD1B HIRIP3 HIVEP1 HJV HK1 HKDC1 HLA-DQA2 HLCS HMGB2 HMGN1 HMGN3 HNF1A HNF1B HNRNPA1 HNRNPA1L2 HNRNPA3 HOATZ HOPX HOXA10 HOXA9 HOXC6 HOXC8 HOXD3 HOXD8 HOXD9 HP HPCAL1 HRAS HSD11B1 HSD11B1L HSD17B14 HSF1 HSP90AA1 HSP90AB1 HSP90B1 HSPA12A HSPA1A HSPA1B HSPA5 HSPA6 HSPA8 HSPB1 HSPB3 HSPBAP1 HSPBP1 HSPD1 HSPE1 HSPH1 HTR2B HTRA1 HTRA2 HYAL1 HYAL2 HYOU1 ICA1L ICAM4 ICAM5 ICE1 ICE2 ICOS ID1 IDH3B IDS IER5L IFI44L IFRD2 IFT140 IFT172 IGF1 IGF2 IGF2R IGFL2 IGFL4 IGSF6 IHH IHO1 IKZF1 IKZF2 IKZF3 IL12B IL15 IL17RD IL24 IL5RA ILK IMPDH1 INHBA INMT INO80B INO80D INSC INSYN2B INTS6L IP6K3 IPO13 IQUB IRAG1 IRAK4 IRF4 IRF8 ISLR ISM1 ITGA11 ITGA2B ITGA8 ITGB3BP ITK ITLN1 ITLN2 IWS1 JADE3 JAM3 JMJD6 JMJD7 JOSD2 KANK3 KAT5 KCNA10 KCNA4 KCNAB1 KCND2 KCNE1 KCNE4 KCNG2 KCNH3 KCNIP2 KCNJ9 KCNK17 KCNK2 KCNMB1 KCTD2 KDM4E KDR KERA KHDC1 KHDRBS2 KIAA0319 KIAA1143 KIAA1549L KIAA1755 KIAA2012 KIF17 KIF1C KIF21B KIF25 KIF27 KIR2DL1 KLB KLC2 KLC4 KLF12 KLF6 KLF7 KLHL17 KLHL22 KLHL3 KLHL32 KLHL42 KLHL5 KLK11 KLK4 KLRD1 KLRG1 KMT2A KPNA1 KPTN KRABD2 KRABD4 KRAS KRR1 KRT6B KRTAP13-1 KRTAP13-2 KRTAP20-1 KRTAP23-1 KRTAP25-1 KRTAP26-1 KRTAP5-1 KRTAP5-2 KRTCAP2 KYNU L3MBTL2 LACC1 LACTB2 LAMA1 LAMA4 LAMA5 LAMC3 LAMP5 LAMTOR2 LAMTOR4 LASP1NB LCP2 LDLRAD1 LDLRAD3 LDLRAD4 LEF1 LENG1 LENG9 LEP LETMD1 LGALS1 LGALS16 LGI3 LHB LHFPL2 LHX4 LILRA4 LILRA5 LIMA1 LIMS3 LIN7B LINS1 LMAN2 LMAN2L LMCD1 LMNTD1 LMTK1 LNPEP LOC102724197 LONRF1 LPAR4 LPAR5 LPGAT1 LRCH1 LRPAP1 LRRC15 LRRC23 LRRC36 LRRC43 LRRC45 LRRC46 LRRC4B LRRC55 LRRC58 LRRC63 LRRC71 LRRC73 LRRC74B LRRC8A LRRIQ1 LRRN4 LRSAM1 LRWD1 LSM10 LSM11 LSM7 LSM8 LTBP4 LTBR LUC7L2 LY6G5B LY6G6F LY9 LYPD2 LZTR1 LZTS1 MAB21L1 MACROD1 MACROH2A1 MAD1L1 MAF1 MAFB MAGIX MAGOHB MAK16 MALT1 MAMDC2 MAN2A1 MANF MAP1S MAP2K4 MAP3K10 MAP3K2 MAP3K6 MAP7D1 MAPDA MAPK3 MAPK8 MAPRE3 MARCO MAS1L MASP2 MAT2A MBD2 MBLAC1 MBNL1 MBNL3 MCEE MCEMP1 MCF2L2 MCL1 MCOLN1 MCRS1 MCTP1 MDFI MDH1B MECP2 MED11 MED14 MED16 MED27 MED28 MEDAG MEIOB MEIS3 MEOX1 METTL21C METTL26 METTL8 MFAP5 MFSD1 MGME1 MIA2 MICAL2 MICOS13 MID1IP1 MIER2 MIF MIF4GD MIIP MLC1 MLST8 MMEL1 MMP11 MMP13 MMP23B MMP27 MMP3 MMP8 MOB1A MOB2 MOGS MORN2 MORN5 MPEG1 MPST MRPL12 MRPL14 MRPL17 MRPL18 MRPL23 MRPL24 MRPL28 MRPL33 MRPL34 MRPL38 MRPL40 MRPL41 MRPL53 MRPL55 MRPL58 MRPS18A MRPS21 MRPS28 MRPS34 MRPS7 MRRF MS4A1 MS4A15 MS4A8 MSL2 MSL3 MSLN MSRB1 MT1H MTCH1 MTFP1 MTLN MTMR1 MTMR10 MTMR7 MTR MTSS2 MTTP MTX3 MUC4 MVD MX2 MXRA5 MYH1 MYH10 MYH13 MYH14 MYH2 MYH4 MYH8 MYL6B MYO10 MYO5A MYOT MYPOP MYRF MYSM1 NAA38 NAA50 NAB2 NABP1 NANP NAPRT NAPSA NARF NAT14 NBPF10 NBPF19 NCAPH2 NCDN NCKIPSD NCOR2 NDNF NDUFA13 NDUFA3 NDUFA7 NDUFAF3 NDUFB10 NDUFB7 NDUFB8 NDUFS6 NDUFS8 NDUFV1 NECAP1 NEDD8 NEFH NEK6 NELFA NELFE NEMP1 NEMP2 NEU3 NEURL1 NFATC2 NFE2 NFE2L1 NFKBIB NFKBIL1 NGDN NHERF2 NHLRC3 NHS NHSL2 NIBAN2 NIBAN3 NICOL1 NIPAL4 NIT2 NKD2 NKX2-1 NKX2-8 NLGN3 NLRC3 NLRP12 NME3 NME8 NMNAT2 NMT1 NNAT NOC4L NODAL NOG NOL12 NOL9 NOMO1 NOMO2 NOS2 NOVA1 NOX4 NPAS4 NPFFR2 NPRL2 NR1H2 NR3C1 NR4A3 NREP NRGN NRIP2 NRN1 NRXN2 NSG1 NT5C NTHL1 NTMT1 NTRK2 NUCB1 NUDC NUDCD2 NUDT10 NUDT13 NUDT14 NUDT16 NUDT3 NUDT4B NUDT8 NUDT9 NUTM2D NXF2B NYNRIN NYX OAF OAZ1 OCA2 OCEL1 OCM ODAD1 ODAD3 ODAD4 ODF4 OGA OGDH OGFOD3 OGG1 OLFML1 OPRL1 OR10A5 OR10H4 OR1L6 OR2AG1 OR2AK2 OR2D2 OR2D3 OR51E1 OR51E2 OR6A2 OS9 OSBPL9 OSCP1 OSGIN1 OSTF1 OTC OTUB1 OTUD7A OTULIN OXNAD1 OXTR P2RX6 P2RY1 P2RY10 P2RY13 P3H4 P4HA1 P4HA2 P4HB PABIR2 PABIR3 PACSIN2 PACSIN3 PAF1 PAGE2 PAGE2B PAGR1 PAK3 PALM3 PALMD PAN3 PANK3 PANK4 PAPSS1 PAPSS2 PARD3 PARP11 PAXX PCBD2 PCDH17 PCDH18 PCDH19 PCDH7 PCDH9 PCDHB15 PCDHB8 PCDHGA12 PCGF1 PCNX2 PCSK4 PCSK7 PDCD1LG2 PDCD7 PDE4C PDF PDGFRL PDIA4 PDK3 PEBP4 PELO PER2 PET100 PEX14 PEX6 PFDN6 PGC PHACTR3 PHB1 PHC3 PHETA1 PHF23 PHLDA1 PHLDB1 PHLPP1 PHPT1 PHTF2 PI4KA PICK1 PIGB PIGL PIGW PIK3C2G PIK3CG PIP4K2A PIP5KL1 PITPNM1 PJA1 PKD1L1 PKD2L2 PKM PKN1 PLA1A PLA2G10 PLA2G12B PLAGL1 PLAU PLCB3 PLCD1 PLCL2 PLEK PLGLB1 PLIN1 PLIN4 PLK3 PLOD1 PLOD3 PLP1 PLPP4 PLS1 PLXDC1 PLXNA2 PLXNB2 PLXNC1 PMF1-BGLAP PMM1 PNMA5 PNPLA6 POGLUT1 POLDIP3 POLR2E POLR2F POLR2I POLR2J POLR2L POLR3B POPDC2 POR POSTN POU2F1 POU2F2 PPBP PPEF2 PPFIA3 PPIB PPID PPIL6 PPM1L PPP1CA PPP1R14A PPP1R15A PPP1R16A PPP1R35 PPP1R36 PPP1R42 PPP1R7 PPP2R3A PPP2R5B PPP4C PPTC7 PQBP1 PRDM1 PRDX5 PRICKLE1 PRICKLE3 PRKACB PRKCD PRKCSH PRKCZ PRLR PRMT1 PRMT8 PROK2 PROSER1 PROSER2 PRPF18 PRPF31 PRPF6 PRPH PRR18 PRR29 PRR4 PRR7 PRRG3 PRRX1 PRX PSAPL1 PSMA7 PSMB1 PSMB5 PSMB6 PSMC3 PSMC5 PSMD4 PSMD6 PSMD7 PSMG4 PSPH PSRC1 PTBP1 PTCD3 PTDSS2 PTEN PTGDR PTGER3 PTGR3 PTH2R PTHLH PTMS PTPN18 PTPN4 PTPRQ PTRH1 PUF60 PUS7L PUSL1 PXYLP1 PYROXD1 QSER1 QTMAN QTRT2 RAB11B RAB1B RAB24 RAB31 RAB36 RAB3A RAB3C RABAC1 RABGAP1L RABGGTA RABL3 RAC3 RAD18 RAD51D RALGPS2 RAMACL RANBP1 RANGAP1 RANGRF RAP1B RASGRF2 RASGRP3 RASIP1 RASSF7 RAVER1 RBBP9 RBM10 RBM12 RBM3 RBM41 RBM43 RBMX RBP5 REC8 REL RELL2 RENBP RETN REX1BD REXO4 RFNG RFX7 RFX8 RFXANK RGCC RGPD6 RGS14 RGS16 RGS3 RGS4 RHBDD1 RHBDD2 RHBDD3 RHOC RIBC2 RIIAD1 RILP RIMBP3C RIMOC1 RING1 RINL RLIM RMP64 RNASE7 RNASEH2B RNASEK RNF115 RNF125 RNF144A RNF169 RNF175 RNF40 RNH1 RNMT ROBO2 ROM1 ROMO1 ROPN1L ROS1 RP9 RPA4 RPAP2 RPL38 RPLP1 RPP14 RPS10-NUDT3 RPS19BP1 RPS6KA5 RPS6KB2 RRAD RRAS RRP8 RS1 RSPH10B RSPH10B2 RSPH14 RSPH4A RSPO2 RTEL1 RTF2 RTL1 RUBCNL RUNX1 RUNX2 RUNX3 RUSF1 RUVBL2 RXFP1 S100A12 S100PBP SACK1F SAFB2 SALL1 SAP30 SARM1 SART1 SCAF1 SCAF11 SCAMP2 SCAMP4 SCAND1 SCAP SCARF2 SCART1 SCEL SCGB1A1 SCGB2A2 SCGB3A1 SCGB3A2 SCIMP SCML1 SCN1A SCN4A SCN7A SCNN1B SCNN1G SCO1 SCTR SCUBE1 SCYL1 SDCCAG8 SDF2L1 SDF4 SDHAF4 SDHC SDR42E2 SEC14L3 SEC14L4 SEC14L6 SELENOK SELENOW SEMA3B SEMA5A SENP1 SENP3 SEPSECS SERPINA1 SERPINB5 SERPINB9 SERPINH1 SERPINI2 SERTAD1 SERTAD2 SF3B2 SF3B5 SFRP1 SFRP2 SFRP4 SFTA2 SFTPA1 SFTPA2 SFTPB SFTPC SFTPD SFXN2 SGCA SGCD SGCE SGIP1 SGK1 SGSM3 SH2B3 SH2D1A SHARPIN SHH SHISA3 SHISAL2A SHISAL2B SHKBP1 SHLD2 SHMT2 SHOX2 SIDT1 SIGLEC11 SIGLEC12 SIGLEC7 SIKE1 SIM1 SIRT6 SLAIN1 SLAMF7 SLC11A1 SLC12A3 SLC16A11 SLC1A5 SLC20A1 SLC22A31 SLC24A1 SLC24A2 SLC25A1 SLC25A11 SLC25A20 SLC25A26 SLC25A47 SLC25A48 SLC2A2 SLC30A4 SLC30A7 SLC34A2 SLC35A2 SLC35D1 SLC35G2 SLC36A1 SLC38A1 SLC38A10 SLC38A11 SLC38A5 SLC39A13 SLC39A7 SLC3A2 SLC4A1 SLC4A1AP SLC4A2 SLC61A1 SLC66A3 SLC75A1 SLC7A14 SLC7A4 SLC7A6 SLC7A6OS SLC9A7 SLCO4A1 SLFN12L SLMAP SLPI SLX4IP SLX9 SMAD2 SMAD6 SMARCB1 SMARCD2 SMC5 SMIM18 SMIM29 SMPD1 SMPD2 SNAPC1 SNAPC2 SNED1 SNRPA SNRPD3 SNTN SNUPN SNX25 SNX5 SOD1 SORCS1 SORCS2 SOX18 SOX2 SP1 SP110 SPACA9 SPACDR SPAG11A SPAG17 SPAG4 SPAG6 SPAG7 SPARC SPATA31G1 SPATS1 SPDYE3 SPECC1L SPEF1 SPIB SPIN2A SPINDOC SPMAP2L SPMIP6 SPNS1 SPOCK1 SPR SPRY3 SPRYD4 SPSB3 SPTBN1 SQSTM1 SREBF2 SRR SRRT SSBP4 SSH1 SSNA1 SSPN SSR1 SSTR1 SSTR2 SSUH2 ST20-MTHFS ST6GAL2 STAMBP STAMBPL1 STAR STARD5 STIM1 STIP1 STK17A STK17B STK25 STK32C STK4 STOML1 STOML3 STPG1 STRA6 STUB1 STX10 STX17 STX1B STX4 STXBP6 STYXL1 SUCNR1 SUGP1 SULF1 SULF2 SULT1A4 SULT1C4 SULT1E1 SULT6B1 SUN2 SUPT20HL1 SURF2 SWI5 SYNDIG1 SYNE3 SYNPO2 SYNPO2L SYTL3 TAB1 TAB3 TAC1 TACO1 TACR1 TADA1 TAF6 TAF6L TAF7L TAGLN3 TALDO1 TAOK2 TAS2R13 TAS2R14 TAS2R19 TAS2R20 TAS2R30 TAS2R31 TAS2R40 TAS2R42 TAS2R46 TAS2R50 TBC1D2 TBCB TBKBP1 TBL3 TBX15 TBX18 TBX4 TBX6 TBXA2R TCEA2 TCEAL2 TCF12 TCF21 TCF4 TCF7 TCIRG1 TCL1A TCP10L TCP11X2 TDG TECR TEKT1 TEKT2 TEKT3 TEKT4 TEN1 TENT2 TEX10 TEX11 TEX19 TEX38 TFAP2A TFB1M TFCP2 TFDP2 TFIP11 TFPT TGFB3 TGFBRAP1 TGM2 TGOLN2 THAP2 THAP3 THAP4 THAP7 THBS2 THBS4 THEM4 THRSP THY1 TICAM2 TIFAB TIGD4 TIGIT TIMCC TIMM10 TIMP1 TIMP2 TJP2 TLE5 TLK1 TLN1 TLR10 TLR6 TLR7 TM9SF1 TMCC1 TMED1 TMED7-TICAM2 TMED8 TMED9 TMEM100 TMEM102 TMEM106A TMEM108 TMEM109 TMEM11 TMEM115 TMEM119 TMEM120A TMEM121 TMEM125 TMEM132D TMEM150B TMEM151B TMEM160 TMEM161A TMEM184B TMEM190 TMEM191B TMEM200C TMEM208 TMEM212 TMEM219 TMEM220 TMEM229A TMEM259 TMEM26 TMEM53 TMEM63B TMEM67 TMEM81 TMEM94 TMPRSS7 TMUB1 TNFAIP2 TNFAIP8 TNFRSF10C TNFRSF9 TNFSF4 TNFSF8 TNIP2 TNNC1 TNNI3 TOB2 TOGARAM2 TOM1 TOMM22 TOP1MT TOP3B TOR4A TP53I13 TPI1 TPK1 TPM1 TPO TPPP3 TRAM2 TRAPPC1 TRAPPC2 TRAPPC2L TRAPPC5 TRARG1 TREH TRIM22 TRIM44 TRIM65 TRIM66 TRIOBP TRIP10 TRIP6 TRMT2A TRMT61B TRPA1 TRPC4 TRPV4 TSBP1 TSC22D4 TSEN54 TSGA10 TSHZ2 TSHZ3 TSLIG3B TSNAXIP1 TSPAN11 TSPAN12 TSPAN19 TSPO TSR3 TSSC4 TSSK4 TST TSTD2 TTC19 TTC29 TTC3 TTC33 TTC39C TTLL1 TTLL10 TTLL6 TTN TTPAL TUBA4B TUBB4B TUBG1 TUFM TVP23A TVP23C-CDRT4 TXN2 TXNL4B TXNRD2 TYRP1 U2AF1L4 U2AF2 UBA5 UBB UBC UBE2D4 UBE2O UBE2QL1 UBE3A UBTD1 UBXN1 UCKL1 UCN3 UFSP1 UGCG UGT1A3 UGT1A6 UHMK1 ULBP1 ULBP2 UNC13B UNC45A UNC93B1 UPB1 UPF1 UPK3B UQCC3 UQCR10 UQCR11 USE1 USF3 USH2A USP3 USP5 UTS2 UXS1 VAMP1 VAV2 VAX2 VCAN VCL VCP VIP VIPAS39 VIPR2 VKORC1 VMO1 VMP1 VPS11 VPS28 VPS37D VSIG2 VSIG4 VSIG8 VSNL1 VWA3A VWA3B VWA7 VWF WBP2 WDFY1 WDFY2 WDFY4 WDR18 WDR24 WDR33 WDR38 WDR49 WDR54 WDR82 WDR83 WEE1 WIPF1 WNT3A WNT7A WRAP53 WWP2 XAB2 XCR1 XG XPO4 XRCC1 YAF2 YDJC YIF1A YIPF3 YJU2 ZBBX ZBTB12 ZBTB17 ZBTB24 ZBTB37 ZBTB39 ZBTB43 ZC3H12B ZC3H12D ZC3H18 ZC3H8 ZCWPW2 ZDHHC8 ZFAND2B ZFHX4 ZFP36 ZFP36L2 ZFYVE19 ZGPAT ZKSCAN8 ZMAT1 ZMAT3 ZMAT5 ZMYND10 ZMYND12 ZNF121 ZNF136 ZNF140 ZNF174 ZNF182 ZNF189 ZNF205 ZNF207 ZNF215 ZNF221 ZNF268 ZNF275 ZNF280C ZNF300 ZNF33A ZNF34 ZNF385D ZNF397 ZNF423 ZNF426 ZNF428 ZNF436 ZNF449 ZNF512 ZNF518B ZNF519 ZNF551 ZNF557 ZNF561 ZNF562 ZNF597 ZNF598 ZNF641 ZNF653 ZNF655 ZNF660 ZNF662 ZNF696 ZNF714 ZNF717 ZNF75A ZNF75D ZNF789 ZNF79 ZNF791 ZNF821 ZNF85 ZNF888 ZNG1A ZNHIT2 ZNRD2 ZNRF3 ZSCAN29 ZSWIM3 ZYG11B

Column: 12672_2025_2905_MOESM8_ESM.xlsx-GeneSet1-intersecting_genes_bonemetDEG-WGCNA-DEG
Genes (8): ACOX2 AGR2 CD38 EDN1 FJX1 KLK6 P2RX5 RARRES1

Column: 12672_2025_2905_MOESM8_ESM.xlsx-GeneSet1-intersecting_genes_brainmetDEG-WGCNA-DEG
Genes (7): C4BPA CTBP1 HSPA2 HTR1D ITM2B SH3GL2 XDH

Column: 12672_2025_2905_MOESM8_ESM.xlsx-GeneSet1-intersecting_genes_livermetDEG-WGCNA-DEG
Genes (20): AHSG ALAS2 APOC3 APOH BHMT C4BPA C8A CPA3 CPB2 CRP ENPP2 EPB42 FTCD HAO1 RARRES1 RBP4 SERPINC1 SLC1A3 SLC4A1 TLR7

Column: 12672_2025_2905_MOESM8_ESM.xlsx-GeneSet1-intersecting_genes_lungmetDEG-WGCNA-DEG
Genes (50): ADAMTSL1 ALAS2 APOH BMP3 C11orf16 C4BPA CADPS CCK CD63 CFTR CLDN18 COMT COX6C DLEC1 DLL4 EGR3 GNG2 GRM2 GYPE HOXD9 HSPA6 HYAL1 ID1 LAMC3 LGALS1 MLC1 OCA2 PLEK POR POU2F2 PPP1R15A PSPH PTGDR ROBO2 S100A12 SFTPA2 SFTPB SLC24A2 SLC4A1 SNAPC1 STIP1 TACR1 TBXA2R TCF21 TCF7 TEKT3 TLR10 TLR7 WDR18 ZNF275
